Paper: PMC7538629
Gene lists read by software from the paper's tables and supplementary files (Rummagene). Names were converted to human gene symbols, whatever the organism studied; row order is not kept.

Column: fphar-11-549377.nxml--Gene
Caption: to the corresponding control group. Gene-specific primers of hamsters for RT-qPCR are listed in **Table 2**  Hamster primer sequences used in this studyACC1FASSCD1FADS1FADS2CPT1αMitofusin1CD36FATP2FATP4FATP5L-FABPGAPDH
Genes (10): CD36 FABP1 FADS1 FADS2 FAS GAPDH SCD SLC27A2 SLC27A4 SLC27A5
